Gene lists read by software from the paper's tables and supplementary files (Rummagene). Names were converted to human gene symbols, whatever the organism studied; row order is not kept.

Genes (30): AMT ANKIB1 CHML CPEB4 FAM209B FBLN5 FBXO11 FOS FOSB GADD45A GIN1 GRK4 HLTF KRABD4 KRTAP4-8 LYST MAP1LC3C NALF1 NBPF20 NPIPB4 RASD1 RASSF8 RNF103 SLFN13 STAU2 TBC1D3L TMTC3 TOPORS TP53INP1 ZNF641
Column: fonc-11-685881.nxml--MNNG_HOS
Caption: damage-inducible alpha (GADD45A) expression was significantly downregulated in both SJSA-1 and MNNG/HOS cells ( **Table 2**)  GADD45A expression in SJSA-1 and MNNG/HOS cellsSymbolPRH1LOC100289561ALX1LTB4R2SULT1A4GYPCSPRR2DTRIM6-TRIM34CXCL5TUBE1LINC00592ACBD7-DCLRE1CP1SLC12A7FAM231ABIKGADD45AIFI16ETV7NCOA7FSBPRAC2GAS5IL15RARIPK4SATB1LOC155060DMRTA1ITPR1DGAT2IL12ASESN2SFMBT2

Genes (26): ALX1 BIK CXCL5 DGAT2 DMRTA1 ETV7 FSBP GADD45A GYPC IFI16 IL12A IL15RA ITPR1 LTB4R2 NCOA7 PRH1 RAC2 RIPK4 SATB1 SESN2 SFMBT2 SLC12A7 SPRR2D SULT1A4 TRIM6-TRIM34 TUBE1
Column: fonc-11-685881.nxml--Unnamed_2

Paper: PMC8299526
